Paper: PMC11963950
Source: Rummagene, which extracts columns of genes from supplementary tables. Genes are given as human symbols even where the study used another organism, and not in the table's order.

Column: JAH3-13-e034749.nxml-Table_1-Outcomes
Genes (15): ATRAID BLK CD93 CHST13 NR1H3 NRBP1 PI3 RIPK4 SEMG1 SLC22A4 SLC22A5 SLCO3A1 TEK TLR4 WNT10B

Column: JAH3-13-e034749-s001.pdf-6-EIF2AK1
Genes (82): ADGRE2 ADGRE3 EIF2AK2 EIF2AK3 EIF2AK4 EIF4A1 EIF4E ELANE ELAVL1 ELOVL6 EMC10 EMID1 EMILIN1 EMILIN2 ENC1 ENDOU ENG ENGASE ENHO ENPEP ENPP1 ENPP2 ENPP3 ENPP5 ENTPD1 ENTPD6 EP300 EPAS1 EPDR1 EPHA1 EPHA10 EPHA4 EPHB1 EPHB2 EPHB3 EPHB4 EPHB6 EPHX1 EPHX2 EPOR EPX ERAP1 ERBB2 ERBB3 ERBIN ERCC5 EREG ERN1 ERO1A ERP29 ERP44 ESAM ESM1 ESR1 ESR2 ESRRA EVI2B EXTL2 F10 F11R F12 F13A1 F2R F2RL1 F2RL3 F5 F7 FAAH FAM20A FAM20C FAM3B FAM3C FARS2 FAS FASLG FASN FAT4 FBLN1 FBLN2 FBLN5 FBLN7 TAFA1

Column: JAH3-13-e034749-s001.pdf-8-IFITM1
Genes (38): IFNAR1 IFNAR2 IFNG IFNGR1 IFNGR2 IFNL1 IGF1R IGF2 IGF2R IGFALS IGFBP2 IGFBP3 IGFBP4 IGFBP6 IGFBP7 IGLL1 IGLL5 IGSF11 IGSF8 IK IKBKB IKBKE IL10 IL10RA IL10RB IL11RA IL12A IL12RB1 IL12RB2 IL15 IL15RA IL16 IL17B IL17D IL17RA IL17RB IL17RC IL17RE

Column: JAH3-13-e034749-s001.pdf-9-KLHL12
Genes (82): KLHL17 KLHL18 KLHL2 KLHL20 KLHL21 KLHL22 KLHL23 KLHL24 KLHL25 KLHL26 KLHL29 KLHL3 KLHL30 KLHL32 KLHL33 KLHL35 KLHL36 KLHL5 KLHL6 KLHL7 KLHL8 KLHL9 KLK1 KLK14 KLKB1 KLRB1 KLRC1 KLRC2 KLRD1 KLRK1 KMO KRT18 KSR1 KYNU L3MBTL1 LACTB LAD1 LAG3 LAIR1 LAIR2 LAMA2 LAMA5 LAMB1 LAMB2 LAMB3 LAMC1 LAMC3 LAMP1 LAMP3 LAP3 LARS1 LATS2 LCAT LCK LCN2 LCN8 LDHA LDHB LDLR LEAP2 LEFTY1 LEP LEPR LGALS1 LGALS3 LGALS8 LGALS9 LGMN LGR4 LGR6 LIF LIG1 LILRA1 LILRA2 LILRA3 LILRA4 LILRA5 LILRA6 LILRB1 LILRB2 LILRB4 P3H1

Column: JAH3-13-e034749-s001.pdf-10-MAST2
Genes (96): MAST3 MAST4 MASTL MATK MATN2 MBNL1 MBTPS1 MC1R MCAM MCHR1 MCL1 MCOLN1 MCOLN2 MCOLN3 MDM2 ME1 MELTF MERTK METAP1 METAP2 METRN MFAP1 MFGE8 MFNG MGAM MGAT4A MGLL MGMT MGP MGST1 MGST2 MGST3 MIF MINK1 MINPP1 MITF MKNK1 MKNK2 MLKL MLX MLYCD MME MMEL1 MMP1 MMP11 MMP14 MMP15 MMP17 MMP19 MMP24 MMP25 MMP28 MMP8 MMP9 MMRN1 MMRN2 MOK MPI MPL MPO MPZ MPZL3 MR1 MRC2 MRGPRE MS4A1 MSLN MSR1 MST1 MST1R MTAP MTOR MUC1 MUC16 MUC4 MUC6 MVD MYLK MYLK4 MYO3B NAAA NAE1 NAGA NAGLU NAMPT NAPSA NAT1 NBL1 NCAM1 NCEH1 NCOA3 NCOR2 NCR3 NCSTN NDFIP1 OGA

Column: JAH3-13-e034749-s001.pdf-11-NEK4
Genes (96): NEK6 NEK7 NEK8 NEK9 NELL2 NENF NETO2 NFKB1 NFKBIA NGFR NID1 NID2 NISCH NKTR NLGN2 NLRP3 NMB NMT1 NMUR1 NOD1 NOD2 NODAL NOG NOS2 NOS3 NOTCH1 NOTCH2 NOTCH3 NOTCH4 NPBWR1 NPC1 NPFF NPM1 NPPA NPTN NPTX2 NQO1 NQO2 NR1D1 NR1D2 NR1H2 NR1H3 NR1I2 NR1I3 NR2C1 NR2C2 NR2F6 NR3C1 NR3C2 NR4A1 NR4A2 NR6A1 NRBP1 NRG1 NRG4 NRP1 NRXN1 NT5E NTN1 NTN4 NTNG1 NTSR1 NUAK1 NUAK2 NUCB1 NUCB2 NUP210 NUP62 OAS1 OBSCN OCLN ODC1 OLFM2 OLFM4 OLFML1 OLR1 OMG OPN1SW OPN3 OPRL1 ORM1 ORM2 OVCH1 OVGP1 OXER1 OXSR1 OXTR P2RX1 P2RX4 P2RX5 P2RX6 P2RX7 P2RY1 P2RY12 P2RY13 P2RY14

Column: JAH3-13-e034749-s001.pdf-12-PPBP
Genes (7): PPIA PPIB PPID PPIE PPIF PPIG PPIH

Column: JAH3-13-e034749-s001.pdf-13-PSMA1
Genes (104): NECTIN1 NECTIN2 NECTIN3 PSMA2 PSMA4 PSMA5 PSMA6 PSMA7 PSMA8 PSMB1 PSMB10 PSMB11 PSMB3 PSMB4 PSMB5 PSMB6 PSMB7 PSMB9 PSMD14 PSMG3 PSPN PTAFR PTBP1 PTGDR PTGDR2 PTGDS PTGER2 PTGER4 PTGES PTGFR PTGFRN PTGIR PTGS1 PTGS2 PTH2R PTK2 PTK2B PTK6 PTK7 PTP4A1 PTP4A2 PTPN1 PTPN11 PTPN12 PTPN13 PTPN2 PTPN22 PTPN7 PTPRA PTPRB PTPRC PTPRF PTPRG PTPRJ PTPRN PTPRS PTX3 PVR PXDN PXDNL PYGL PYGM PZP QDPR QPCT QSOX1 QSOX2 RAB35 RAD51 RAF1 RAMP1 RAMP3 RANBP2 RARA RARB RARG RASGRP1 RB1 RBBP9 RCE1 RECQL REG4 RELA RELT RET RETN REV3L RGS12 RHAG RHCE RHD RIOK1 RIOK2 RIOK3 RIPK1 RIPK2 RIPK3 RIPK4 RLN1 RLN2 RNASE1 RNASE2 RNASE3 RNASE6

Column: JAH3-13-e034749-s001.pdf-14-RNASEH1
Genes (100): RNASET2 RNLS RNPEP ROCK1 ROCK2 ROR1 ROR2 RORA RORC RPN1 RPN2 RPS6KA1 RPS6KA2 RPS6KA4 RPS6KA5 RPS6KB1 RPS6KB2 RPS6KL1 RRM1 RRM2B RSPO4 RTN3 RTN4 RTN4R RTN4RL1 RXFP2 RXRA RXRB RYK RYR1 RYR2 S100A12 S100A13 S100A8 S100A9 S100B S1PR1 S1PR2 S1PR3 S1PR4 S1PR5 SAE1 SAMD1 SBK1 SCARB1 SCD SCD5 SCG5 SCGB1C1 SCGB3A1 SCGB3A2 SCN1B SCN2B SCN3A SCN4A SCN5A SCN8A SCN9A SCNN1A SCNN1D SCP2 SCPEP1 SCRG1 SCT SCUBE1 SCUBE2 SCYL2 SDC2 SDC4 SDF2 SDR42E1 SECTM1 SELENOP SELL SELP SELPLG SEMA3A SEMA3C SEMA4B SEMA4D SEMA6B SEMA7A SEMG1 SENP6 SENP7 SENP8 SERPINA1 SERPINB1 SERPINB10 SERPINB2 SERPINB6 SERPINB8 SERPINB9 SERPINC1 SERPIND1 SERPINE1 SERPINE2 SERPINF1 SERPINF2 SERPING1

Column: JAH3-13-e034749-s001.pdf-15-SNAP23
Genes (74): SNAP29 SNCA SNRK SOAT1 SOAT2 SOD1 SOD2 SORD SPACA3 SPARC SPEG SPHK1 SPINK2 SPINT1 SPINT2 SPN SPOCK1 SPOCK2 SPON2 SPP1 SQLE SRC SRD5A1 SRD5A3 SREBF2 SRGN SRM SRPK1 SRPK2 SSR1 SSR2 SSTR3 ST14 ST3GAL1 ST3GAL2 ST3GAL3 ST3GAL4 ST6GAL1 STAT1 STAT3 STAT5A STAT5B STAT6 STIM2 STK10 STK11 STK16 STK17A STK17B STK24 STK25 STK3 STK32B STK32C STK33 STK35 STK36 STK38 STK38L STK39 STK4 STK40 STYK1 SUCNR1 SULT1A1 SULT1A2 SULT1B1 SULT2B1 SUMF1 SV2B SYK TAB1 TAC3 TAC4

Column: JAH3-13-e034749-s001.pdf-16-TGFB1
Genes (96): NCOR2 SARAF TGFB2 TGFB3 TGFBI TGFBR1 TGFBR2 TGFBR3 TGM1 TGM2 TGM3 THBD THBS1 THBS2 THBS3 THBS4 THNSL2 THRA THRB THSD1 TIE1 TIMP2 TIMP3 TK1 TK2 TKT TLK1 TLN1 TLR1 TLR10 TLR2 TLR3 TLR4 TLR5 TLR6 TLR9 TM2D1 TM4SF1 TMED1 TMED10 TMED9 TMEM123 TMEM9B TMIGD2 TNF TNFAIP2 TNFAIP6 TNFRSF10A TNFRSF10B TNFRSF10C TNFRSF10D TNFRSF11A TNFRSF12A TNFRSF13B TNFRSF13C TNFRSF14 TNFRSF17 TNFRSF18 TNFRSF19 TNFRSF1A TNFRSF1B TNFRSF21 TNFRSF25 TNFRSF4 TNFRSF8 TNFRSF9 TNFSF10 TNFSF12 TNFSF13 TNFSF13B TNFSF14 TNFSF4 TNFSF8 TNIK TNK1 TNK2 TNKS TNKS2 TNNC1 TNXB TOP1MT TOP2A TOP2B TOR2A TP53 TPBG TPCN1 TPCN2 TPH1 TPMT TPO TPP1 TPSAB1 TPSD1 TPT1 TRAP1

Column: JAH3-13-e034749-s001.pdf-17-ABCA2
Genes (72): ABCA3 ABCA7 ABCB1 ABCB4 ABCB8 ABCC1 ABCC10 ABCC2 ABCC3 ABCC4 ABCC5 ABCC6 ABCG1 ABCG2 ABHD12 ABI3BP ABL1 ABL2 ACACA ACACB ACE ACLY ACP1 ACP2 ACP3 ACP5 ACP6 ACRBP ACTN1 ACTN4 ACVR1 ACVR1B ACVR1C ACVR2A ACVR2B ACVRL1 ADA ADAM10 ADAM12 ADAM17 ADAM23 ADAM28 ADAM8 ADAM9 ADAMDEC1 ADAMTS1 ADAMTS13 ADAMTS14 ADAMTS17 ADAMTS2 ADAMTS4 ADAMTS5 ADAMTS6 ADAMTS8 ADAMTSL4 ADCY5 ADH5 ADHFE1 ADK ADM ADM2 ADORA1 ADORA2A ADORA2B ADORA3 ADRA2A ADRB1 ADRB2 COQ8A COQ8B GRK2 GRK3

Column: JAH3-13-e034749-s001.pdf-18-CD209
Genes (75): CD22 CD226 CD244 CD247 CD27 CD274 CD28 CD300A CD300C CD300E CD302 CD320 CD33 CD34 CD36 CD37 CD38 CD3D CD3E CD3G CD4 CD40 CD44 CD46 CD47 CD48 CD5 CD52 CD53 CD55 CD58 CD59 CD6 CD63 CD68 CD69 CD7 CD70 CD72 CD79B CD80 CD81 CD82 CD83 CD84 CD86 CD8A CD8B CD9 CD93 CD96 CDA CDC42 CDC7 CDCP1 CDH1 CDH13 CDH2 CDK10 CDK12 CDK13 CDK14 CDK15 CDK17 CDK18 CDK19 CDK2 CDK20 CDK3 CDK4 CDK5R1 CDK6 CDK7 CDK8 CDK9

Column: JAH3-13-e034749-s001.pdf-21-CDC25A
Genes (6): CDC25B CDC25C CDC42 CDC42BPA CDC42BPB CDC42BPG

Column: JAH3-13-e034749-s001.pdf-23-CHEK1
Genes (69): CHEK2 CHGB CHI3L1 CHI3L2 CHID1 CHIT1 CHL1 CHRNA1 CHRNA2 CHRNB1 CHRNB2 CHRNE CHST10 CHST11 CHST12 CHST13 CHST2 CHST8 CHSY1 CHUK CILP CISD1 CIT CKLF CLCF1 CLCN1 CLCN2 CLCN3 CLEC10A CLEC11A CLEC3B CLEC4C CLK2 CLK4 CLSTN1 CLU CMKLR1 CNDP1 CNGA1 CNGA4 CNP CNR1 CNR2 CNTF CNTNAP1 COCH COL10A1 COL11A2 COL13A1 COL15A1 COL17A1 COL18A1 COL19A1 COL1A1 COL23A1 COL24A1 COL26A1 COL27A1 COL4A1 COL4A2 COL4A3 COL4A4 COL5A1 COL5A2 COL5A3 COL6A1 COL6A2 COL6A3 COL7A1

Column: JAH3-13-e034749-s001.pdf-24-CRHBP
Genes (63): CCN2 CRHR2 CRIM1 CRISP2 CRISP3 CRISPLD2 CRTAM CRTAP CRY2 CSF1 CSF1R CSF2RB CSF3R CSK CSNK1A1 CSNK1D CSNK1E CSNK1G1 CSNK1G2 CSNK1G3 CSNK2A1 CSNK2A2 CST3 CST7 CTBS CTDSP1 CTLA4 CTNNB1 CTRC CTSA CTSB CTSC CTSD CTSF CTSG CTSH CTSK CTSS CTSW CTSZ CX3CR1 CXCL1 CXCL10 CXCL16 CXCL5 CXCL6 CXCL9 CXCR1 CXCR2 CXCR4 CXCR5 CXCR6 CYB5D2 CYB5R3 CYP11A1 CYP17A1 CYP1B1 CYP20A1 CYP21A2 CYP24A1 CYP26B1 CYP27A1 CYP27B1

Column: JAH3-13-e034749-s001.pdf-25-HLA-DPA1
Genes (76): CILK1 HLA-DPB1 HLA-DQA2 HLA-DRA HLA-DRB1 HLA-DRB5 HLA-G HLCS HMGB1 HMGB2 HMGCR HMMR HMOX1 HNMT HNRNPA1 HP HPD HPGD HPGDS HPSE HPX HRAS HRH1 HRH4 HS3ST1 HSD11B2 HSD17B1 HSD17B11 HSD17B14 HSD17B3 HSD17B7 HSD3B7 HSP90AA1 HSP90AB1 HSP90B1 HSPA1B HSPA5 HSPB1 HSPG2 HSPH1 HTR3A HTR3B HTR6 HTRA1 HTRA3 HTRA4 HTT HYAL3 HYOU1 IARS1 ICAM1 ICAM2 ICAM3 ICMT ICOS ICOSLG IDE IDO1 IFI30 IFIT1 IFITM1 IFNAR1 IFNAR2 IFNG IFNGR1 IFNGR2 IFNL1 IGF1R IGF2 IGF2R IGFALS IGFBP2 IGFBP3 IGFBP4 IGFBP6 IGFBP7

Column: JAH3-13-e034749-s001.pdf-26-IGLV1-36
Genes (56): CXCL8 IGSF11 IGSF8 IK IKBKB IKBKE IL10 IL10RA IL10RB IL11RA IL12A IL12RB1 IL12RB2 IL15 IL15RA IL16 IL17B IL17D IL17RA IL17RB IL17RC IL17RE IL18 IL18BP IL18R1 IL18RAP IL1B IL1R1 IL1R2 IL1RAP IL1RN IL20RB IL21R IL23A IL24 IL27 IL2RA IL2RB IL31RA IL32 IL33R IL34 IL4 IL4I1 IL4R IL5RA IL6 IL6R IL6ST IL7 IL7R ILK IMPA1 IMPA2 IMPDH1 IMPDH2

Column: JAH3-13-e034749-s001.pdf-27-MARK2
Genes (70): MARK3 MARK4 MAST1 MAST2 MAST3 MAST4 MASTL MATK MATN2 MBNL1 MBTPS1 MC1R MCAM MCHR1 MCL1 MCOLN1 MCOLN2 MCOLN3 MDM2 ME1 MELTF MERTK METAP1 METAP2 METRN MFAP1 MFGE8 MFNG MGAM MGAT4A MGLL MGMT MGP MGST1 MGST2 MGST3 MIF MINK1 MINPP1 MITF MKNK1 MKNK2 MLKL MLX MLYCD MME MMEL1 MMP1 MMP11 MMP14 MMP15 MMP17 MMP19 MMP24 MMP25 MMP28 MMP8 MMP9 MMRN1 MMRN2 MOK MPI MPL MPO MPZ MPZL3 MR1 MRC2 MRGPRE OGA

Column: JAH3-13-e034749-s001.pdf-28-NAGLU
Genes (68): COXFA4 NAMPT NAPSA NAT1 NBL1 NCAM1 NCEH1 NCOA3 NCOR2 NCR3 NCSTN NDFIP1 NEGR1 NEK1 NEK10 NEK11 NEK2 NEK3 NEK4 NEK6 NEK7 NEK8 NEK9 NELL2 NENF NETO2 NFKB1 NFKBIA NGFR NID1 NID2 NISCH NKTR NLGN2 NLRP3 NMB NMT1 NMUR1 NOD1 NOD2 NODAL NOG NOS2 NOS3 NOTCH2 NPC1 NPFF NPM1 NPPA NPTN NPTX2 NQO1 NQO2 NR1D1 NR1D2 NR1H2 NR1H3 NR1I2 NR1I3 NR2C1 NR2C2 NR2F6 NR3C1 NR3C2 NR4A1 NR4A2 NR6A1 NRBP1

Column: JAH3-13-e034749-s001.pdf-29-PLAUR
Genes (13): PLBD1 PLBD2 PLCG2 PLD1 PLD2 PLEK PLGLB1 PLGLB2 PLIN2 PLK1 PLK2 PLK3 PLK4

Column: JAH3-13-e034749-s001.pdf-30-PPIL1
Genes (89): PPIL2 PPIL3 PPIL4 PPIL6 PPM1B PPME1 PPOX PPP3CA PPP5C PPT1 PPWD1 PRADC1 PRAME PRB3 PRCP PREP PRF1 PRG4 PRKAA1 PRKAB1 PRKACB PRKCA PRKCB PRKCD PRKCE PRKCH PRKCI PRKCQ PRKCSH PRKCZ PRKD1 PRKD2 PRKD3 PRKG1 PRKG2 PRL PRLR PRMT3 PRNP PROC PROCR PROK2 PROS1 PROZ PRP4K PRPF4 PRR4 PRRT3 PRSS1 PRSS22 PRSS3 PRSS33 PRSS36 PRSS53 PRTN3 PSAP PSEN1 PSEN2 PSENEN PSKH1 PSMA1 PSMA2 PSMA4 PSMA5 PSMA6 PSMA7 PSMA8 PSMB1 PSMB10 PSMB11 PSMB3 PSMB4 PSMB5 PSMB6 PSMB7 PSMB9 PSMD14 PSMG3 PSPN PTAFR PTBP1 PTGDR PTGDR2 PTGDS PTGER2 PTGER4 PTGES PTGFR PTGFRN

Column: JAH3-13-e034749-s001.pdf-31-RTN4RL1
Genes (83): RXFP2 RXRA RXRB RYK RYR1 RYR2 S100A12 S100A13 S100A8 S100A9 S100B S1PR1 S1PR2 S1PR3 S1PR4 S1PR5 SAE1 SAMD1 SBK1 SCARB1 SCD SCD5 SCG5 SCGB1C1 SCGB3A1 SCGB3A2 SCN1B SCN2B SCN3A SCN4A SCN5A SCN8A SCN9A SCNN1A SCNN1D SCP2 SCPEP1 SCRG1 SCT SCUBE1 SCUBE2 SCYL2 SDC2 SDC4 SDF2 SDR42E1 SECTM1 SELENOP SELL SELP SELPLG SEMA3A SEMA3C SEMA4B SEMA4D SEMA6B SEMA7A SEMG1 SENP6 SENP7 SENP8 SERPINA1 SERPINB1 SERPINB2 SERPINB6 SERPINB8 SERPINB9 SERPINC1 SERPIND1 SERPINE1 SERPINE2 SERPINF1 SERPINF2 SERPING1 SERPINI1 SERPINI2 SF3B3 SFN SFRP1 SFRP2 SFRP5 SFTPB SFTPD

Column: JAH3-13-e034749-s001.pdf-32-TNFSF14
Genes (87): NCOR2 TNFSF4 TNFSF8 TNIK TNK1 TNK2 TNKS TNKS2 TNNC1 TNXB TOP1MT TOP2A TOP2B TOR2A TP53 TPBG TPCN1 TPCN2 TPH1 TPMT TPO TPP1 TPSAB1 TPSD1 TPT1 TRAP1 TREM1 TRIB3 TRIO TRPC1 TRPC3 TRPC6 TRPM2 TRPM4 TRPM5 TRPM6 TRPM7 TRPV1 TRPV2 TRPV3 TRPV4 TRPV5 TRPV6 TSG101 TSHR TSPO TSSK3 TSSK4 TSSK6 TTBK2 TTK TTL TTN TUB TUBA1A TUBA1B TUBA1C TUBA4A TUBB TUBB1 TUBB2A TUBB2B TUBB4A TUBB6 TUBD1 TUBE1 TUBG2 TUFT1 TULP3 TWSG1 TXK TXN TXNDC12 TXNRD1 TXNRD2 TXNRD3 TYK2 TYMP TYMS UBA2 UBA6 UBE2N UCHL1 UCHL3 UCN UGCG UGGT1

Column: JAH3-13-e034749-s001.pdf-54-PI3
Genes (5): ABCC2 ATRAID PI3 SEMG1 TEK

Column: JAH3-13-e034749-s001.pdf-66-Genes
Genes (11): ABCC2 ATRAID BLK CD93 CHST13 NR1H3 NRBP1 PI3 RIPK4 SEMG1 SLC22A4

Column: JAH3-13-e034749-s001.pdf-67-SLC22A4
Genes (12): ABCC2 ATRAID BLK CD93 CHST13 NR1H3 NRBP1 SLC22A5 SLCO3A1 TEK TLR4 WNT10B

Column: JAH3-13-e034749-s001.pdf-68-NRBP1
Genes (10): NRBP1 PI3 RIPK4 SEMG1 SLC22A4 SLC22A5 SLCO3A1 TEK TLR4 WNT10B

Column: JAH3-13-e034749-s001.pdf-69-Unnamed_0; JAH3-13-e034749-s001.pdf-70-Genes; JAH3-13-e034749-s001.pdf-72-Genes
Genes (16): ABCC2 ATRAID BLK CD93 CHST13 NR1H3 NRBP1 PI3 RIPK4 SEMG1 SLC22A4 SLC22A5 SLCO3A1 TEK TLR4 WNT10B

Column: JAH3-13-e034749-s001.pdf-71-CD93
Genes (13): CD93 CHST13 NR1H3 NRBP1 PI3 RIPK4 SEMG1 SLC22A4 SLC22A5 SLCO3A1 TEK TLR4 WNT10B

Column: JAH3-13-e034749-s001.pdf-119-Genes
Genes (6): ABCC2 ATRAID BLK CD93 CHST13 NR1H3

Column: JAH3-13-e034749-s001.pdf-120-NR1H3
Genes (6): NR1H3 NRBP1 PI3 RIPK4 SEMG1 SLC22A4

Column: JAH3-13-e034749-s001.pdf-121-SLC22A4
Genes (6): SLC22A4 SLC22A5 SLCO3A1 TEK TLR4 WNT10B

Column: JAH3-13-e034749-s001.pdf-123-Unnamed_0
Genes (15): ABCC2 ATRAID BLK CD93 CHST13 NR1H3 NRBP1 PI3 RIPK4 SEMG1 SLC22A4 SLC22A5 SLCO3A1 TEK TLR4
